Source: Rummagene, which extracts columns of genes from supplementary tables. Genes are given as human symbols even where the study used another organism, and not in the table's order.

Genes (27): LYPLA2, UBR4, FAM76A, RPA2, PPP1R8, MTOR, SPEN, TARDBP, ARID1A, SPSB1, FHL3, PANK4, RER1, KIF1B, INTS11, CCNL2, ZBTB8A, TAF12, PARK7, VPS13D, RERE, ALPL, PRDM2, CDC42, STX12, UBE4B, SRSF10
Column: bav127.nxml--Target_Genes_miRNAmap
Caption: 63 and the observation that this positioning has been conserved during mammalian evolution (46). **Table 3**  Primates-specific microRNAsLGI1SHISA2POU2F1LARP1BC10orf118SLC25A26CCDC62ST6GALNAC3ZBTB1EPB41L2MRPL42PYROXD1THAP1RBM6MYO10CCDC66CCDC141ZNF512WNK3FAM164A/ZC2HC1AMMP13ITPR1SMARCE1PMCHL2MTRRSERTAD4LUC7L3NBEASS18PPP6R3ZDHHC17SLC30A5KCTD18HBP1MOGITGB1SPDYE8PBMP2KP2RY12

Genes (37): HBP1, PPP6R3, PYROXD1, CCDC186, THAP1, ZBTB1, WNK3, RBM6, NBEA, LGI1, CCDC62, SMARCE1, EPB41L2, ST6GALNAC3, LUC7L3, MRPL42, MOG, BMP2K, MYO10, ITGB1, SLC25A26, MTRR, CCDC141, POU2F1, SPDYE8, SHISA2, KCTD18, LARP1B, MMP13, ITPR1, SLC30A5, SS18, ZDHHC17, CCDC66, ZNF512, SERTAD4, P2RY12
Column: bav127.nxml--Target_Genes_microRNA

Paper: PMC4792531
